Paper: PMC11781163
Source: Rummagene, which extracts columns of genes from supplementary tables. Genes are given as human symbols even where the study used another organism, and not in the table's order.

Column: ijbsv21p1065.nxml-Table_1-Regulator
Genes (13): METTL1, YBX1, YTHDF1, IGFBP2, WTAP, ALKBH5, YTHDC1, TRMT10C, NSUN2, METTL14, METTL3, NAT10, FTO

Column: ijbsv21p1065.nxml-Table_2-Target_mRNA_axis
Genes (9): NAT10, RUNX2, ATG7, FRZB, NEK7, JARID2, CYP1B1, ELMO1, YBX1
